Source: Rummagene, which extracts columns of genes from supplementary tables. Genes are given as human symbols even where the study used another organism, and not in the table's order.

Genes (9): CYP1A2 CYP2A6 CYP2B6 CYP2C19 CYP2C8 CYP2C9 CYP2D6 CYP2E1 CYP3A4
Column: v1.xml-Table_2-Unnamed_0

Paper: PMC5108515
